Paper: PMC6242549
Source: Rummagene, which extracts columns of genes from supplementary tables. Genes are given as human symbols even where the study used another organism, and not in the table's order.

Column: elife-39381-supp6.xlsx-Supplementary_file_6A-Supplementary_file_6A_Primers_used_for_the_exon_intron_RT-PCR; elife-39381-supp1.xlsx-Supplemtary_file_1-Unnamed_1
Caption: See **Supplementary file 6**  (A) Primers used for the exon–intron RT-PCR. (B) Primers used for the validation of allelic expression
Genes (11): ASPNAT DLX6 GATA2 IFITM5 LYPD2 NKX6-3 PALM2AKAP2 PCOLCE2 WNT11 WNT3A ZIC4

Column: elife-39381-supp6.xlsx-Supplementary_file_6B-Supplementary_file_6B_Primers_used_for_the_validation_of_allelic_expression; elife-39381-supp3.xlsx-Supplementary_file_3B-Unnamed_1
Caption: See **Supplementary file 6**  (A) Primers used for the exon–intron RT-PCR. (B) Primers used for the validation of allelic expression
Genes (6): CCNB3 ESCO1 GRHL1 LLGL1 MAP7D1 SYTL4
